Gene lists read by software from the paper's tables and supplementary files (Rummagene). Names were converted to human gene symbols, whatever the organism studied; row order is not kept.

Genes (6): CNR1 CNR2 FAAH OR1G1 RPL35 TRPV1
Column: 12917_2020_Article_2516.nxml--Gene
Caption: Macherey-Nagel. The RNA yield and quality were determined spectrophotometrically by measuring the absorbance at **2**  Primer sequence used for gene expression analysisCB1CB2FAAHDGL-αDGL-βTRPV1OR1G1INF-γTNF-αRPL35

Paper: PMC7425016
